Paper: PMC7754954
Gene lists read by software from the paper's tables and supplementary files (Rummagene). Names were converted to human gene symbols, whatever the organism studied; row order is not kept.

Column: EHF2-7-4384.nxml--Gene
Caption: The significance threshold for replication of the 14 primary variants (listed in Table **2**)  Genetic associations of candidate variants in all‐cause HF, HF‐REF, and idiopathic HFPSPENZBTB17HSPB7CLCNKATTNFRMD4BSLC39A8MLIPFLNCBAG3INPP5FNMBALPK3FHOD3
Genes (14): TTN, NMB, FRMD4B, FLNC, CLCNKA, FHOD3, ZBTB17, BAG3, INPP5F, ALPK3, HSPB7, SLC39A8, SPEN, MLIP
